Paper: PMC6383681
Gene lists read by software from the paper's tables and supplementary files (Rummagene). Names were converted to human gene symbols, whatever the organism studied; row order is not kept.

Column: oncotarget-10-1085.nxml--Gene_symbol; oncotarget-10-1085.nxml--Primer
Caption: were represented: ATM serine/threonine kinase (ATM), Bloom syndrome, RecQ helicase like (BLM), Breast cancer **2**  Primer sequences for qRTPCR analysis of genes affected by Andrographolide in vivoBRCA2ATMNBNBRIP1CLSPNBLMPALB2
Genes (7): BLM, BRIP1, BRCA2, NBN, ATM, CLSPN, PALB2
